Source: Rummagene, which extracts columns of genes from supplementary tables. Genes are given as human symbols even where the study used another organism, and not in the table's order.

Genes (37): ABCB1, ADH1A, ADH1B, ADH1C, ADRB1, ADRB2, AHR, ANKK1, COMT, CYP2A6, CYP2B6, CYP2C19, CYP2C9, CYP2D6, CYP2J2, CYP3A4, CYP3A5, DPYD, DRD2, F5, GSTP1, HMGCR, KCNH2, KCNJ11, MTHFR, NR1I2, P2RY1, P2RY12, PTGS2, SCN5A, SLC19A1, SLCO1B1, SULT1A1, TPMT, UGT1A1, VDR, VKORC1
Column: 12863_2016_Article_379.nxml--Genes
Caption: We sequenced 85 VIP variants from **1**  Basic characteristics of the selected VIP variants from the PharmGKB databasePhaseMTHFRCYP2J2DPYDF5PTGS2UGT1A1SCN5ANR1I2P2RY12P2RY1ADH1AADH1BADH1CHMGCRADRB2TPMTAHRABCB1CYP3A5CYP3A4KCNH2CYP2C19CYP2C9ADRB1KCNJ11GSTP1ANKK1DRD2SLCO1B1VDRSULT1A1VKORC1CYP2A6CYP2B6SLC19A1COMTCYP2D6

Paper: PMC4884435
